Paper: PMC3553111 (part 1 of 2)
Gene lists read by software from the paper's tables and supplementary files (Rummagene). Names were converted to human gene symbols, whatever the organism studied; row order is not kept.

Column: pone.0054191.s004.xlsx-Supplimental_Secondary_ERMs-Table_S4_Possible_physical_interactors_to_the_proteins_encoded_by_cDNAs_expressed_in_the_Secondary_ERMs_library
Caption: genes/proteins which included 2633 proteins that were not detected in the secondary ERM library (**Table S4**)  Possible physical interactors to the proteins encoded by cDNAs expressed in the Secondary ERMs library. (XLSX)  Click here for additional data file
Genes (411): ZNF70, RPL4, RNF214, CYP51A1, CXCR5, RHBDD1, ZNF292, RHOC, N4BP2, DDX3X, B2M, HNF4A, ONECUT1, SEC31A, DBT, UQCRH, ENAH, C1R, CCT8, COX6C, FBXO27, TRA2B, CEP95, TMEM126B, FHOD1, CHORDC1, EMC4, RBM39, HNF1A, C3, RXRA, CRIM1, UBE2L3, SSB, RPS19, NUDT5, PSMA7, KLF6, ING2, SIGLEC10, CCNL1, ZNF644, ELK1, EXD1, CHCHD2, HERC2, ANKRD10, TPR, SERF2, RPS18, ELF1, RPL18A, SALL2, GNS, ACTN1, HBEGF, TMEM59, DOCK8, TIMM17B, HINT1, RAD54L2, ADIPOQ, PISD, FBLIM1, DAD1, TVP23B, REPS1, FOXK1, ANXA5, ANKRD40, HUWE1, RPS6KA3, METTL2B, CORO2A, NUPR1, RPL35A, NXN, SUB1, CUTC, RPS4X, SH3BGRL3, SSPN, RPS2, H3-3A, ATP5PO, RGS1, SPI1, CLDN15, RTN4, CDK2AP1, PARK7, RPL23A, EP300, VDAC1, FKBP7, ATCAY, SEC31B, NSMCE1, LDHA, UBB, MCCC1, TM2D1, ARNT, DNLZ, VPS29, DCAF10, FAM156A, CANX, PHF6, MTMR12, CAMK1D, ALDOA, FAU, TIMM10B, OPHN1, RPL7, MRPL24, RPL10A, JUN, WASF2, SLC25A5, DDX5, EIF3H, RUBCN, ARL6IP5, OSBPL2, VPS39, SIK1, SAT1, ARL6IP1, CSF2RA, EIF1, RPLP2, DCTN5, EEA1, EIF4G2, TICAM2, CCND2, GNE, CNR2, EEF2K, PLEKHB1, EIF3E, SLC11A2, KIF1C, POGLUT3, TMEM123, LMAN2, RPS9, TIMM8B, PTPN2, NDUFB11, CTSL, SPG7, FAM177A1, CRYZL1, RNF7, OAZ1, NOP10, RPS24, IGFL3, FAM114A1, TRAPPC12, ZZEF1, RPS3A, RPS27A, AQP1, PICALM, ATP5F1E, OS9, PSMB9, NMT2, MIF, KLF9, PPIH, NUP155, COX15, NDUFAF2, FOS, SSBP1, ACLY, SOD1, DOLK, R3HDM2, ARMC10, RPS6, HILPDA, MAT2B, PKM, SEC61B, GPBP1, DNTTIP2, MRPS6, LRP10, RAB11FIP1, ABCD4, NANOS1, ECHS1, ELOB, SNX9, AEN, CAST, IER2, RBM6, GAPDH, DDX52, TMBIM6, CWC25, SSR2, VWF, EIF3C, GCN1, SEMA4A, LTBP2, PSTPIP2, RPL21, ENTPD4, F2R, LAPTM4A, APOC2, HP1BP3, KRT19, MAX, GSTP1, CRYGS, NLN, RPS14, IGFBP7, RPL18, SRP9, ATP6V0E1, VIM, IFITM3, SORT1, MANBA, TPI1, TRIM26, MYL12B, UACA, ANK2, TNIP3, ATP6AP1, SRSF5, KTN1, VPS4A, NMNAT1, AP3S1, RPL15, SRSF7, BGN, S100A13, CCN1, SIRPA, SMARCC2, NDUFA6, IRF8, KDELR1, DTX3L, A1BG, ITM2B, NIPBL, COA3, ZNF302, IDH1, RPS17, ANAPC11, RELA, MRPS27, MYO10, ZNFX1, RPL13A, GRIPAP1, ENY2, GLCE, FOSB, IL10, TLR1, CAT, NNMT, EEF1A1, LOX, GPHRA, TXNL1, RPS15, RPL12, SNRPG, RPS20, CALM2, OGFOD1, SON, RPL35, OCIAD2, BUB3, CPVL, WDR1, ENO1, RPS11, AS3MT, CHEK2, KLHL9, HACD3, GTF2A2, EIF5A2, ZCCHC9, TBCD, RPL3, H3-3B, RPS23, RPL34, BTF3, DLC1, H2AC19, EGLN3, GSDMA, HLA-DPA1, PAM, SELENON, HLA-DQA2, PCYT1B, RCN1, NDUFB8, WASHC4, FAM120C, MYL6, CHCHD5, HIF1A, RPL31, MSN, TRAF3IP2, SIKE1, KLF10, LRPPRC, ZNF576, FN1, RPL9, GLG1, CFAP45, SLC39A14, RPL11, PDP1, RPL3L, RBBP5, SLC9A4, TUT7, RPS13, TMEM87A, TLR7, MYL12A, ATP5F1D, RPL10, ARSL, TPP1, TIMP1, ATP5PD, COX6B1, EIF4B, LGALS1, PNRC1, MACF1, VCAN, MYC, TMX3, VAMP7, FOXP1, CALU, SPP1, CNIH4, FCER1G, ITGB2, H2AZ1, POLR2J, TAX1BP1, GNPNAT1, DHRS7, NCAPD3, ATP5F1C, RPS4Y1, RBM34, TMED10, IFNLR1, SNX10, CMPK1, CRYAB, RPL22, NDUFB2, GPRASP2, RBPJ, NHP2, ESR1, GPSM2, UGCG, CXCR4, PSAP, RPL6, RPS10, CRIPT, CTSB, ANKRD17, ACSBG1, RPS12, SKP1, ATP5MK, FBXL18, ANKH, NPR3, FTL, COX7A2L, BNC2, RIOK3, AKAP13, SCP2

Column: pone.0054191.s002.xlsx-Table2-Unnamed_1
Caption: 3. All non-redundant sets of ESTs expressed in secondary ERMs are shown in the **Table S2**  The most abundantly represented genes in the Secondary ERMs cDNA library. The bold letter shows that the genes were expressed both the PVR-ERMs and Secondary ERMs.(XLSX)  Click here for additional data file
Genes (582): CLDN15, PCDHB3, KLF10, TMEM258, RPL11, COX7A2L, TIMM17B, ZNF292, DOCK8, VDAC1, TMEM168, NSMCE1, DDX52, BNC2, CAST, CTBP1, MT-ND2, DOLK, NHP2, RFTN2, ITM2B, RPL9, TRA2B, TRPM3, ATP5PO, ZNF576, FAM217A, HILPDA, PAM, TMEM87A, VSIG1, EXD1, SMG1, C1QTNF6, COL4A4, SPG7, TIMP1, RBBP5, FN1, GLG1, HNRNPA1, RPS2, CD63, RPL26, POGLUT3, CRYAB, TMEM59, C5orf24, ANAPC11, NDUFC1, RPL39, AKT1, PGBD2, EIF3H, NMT2, H2AZ1, MT-CO3, SAP18, DCTN5, MAT2B, NNMT, NPR3, CLTC, DNMBP, SMARCC2, PA2G4, DNLZ, RPS10, CWC25, ANXA5, RPS27, ARMC10, RPS27A, PPIH, TMEM242, DCAF10, SIGLEC10, RNF7, TPP1, ELOC, SYNCRIP, AS3MT, PCDH11Y, RGS1, CCT8, MDM4, RPS15, RPS4X, PSMA7, CNR2, TACC1, TAF9, EGR1, RPL13A, HP1BP3, COX6B1, TIMM21, CPVL, GNE, HLA-DQA2, SALL2, RPS14, SIRPA, DUSP1, DCUN1D2, VPS4A, TIGD1, RBBP4, RTN4, ENAH, FHOD1, DIABLO, PSMC2, HINT1, PGK1, MAPKAP1, MT-ATP6, FBXO27, GPBP1, FLNB, TMEM236, NT5DC3, HDAC5, MANBA, CRIM1, SERBP1, GNS, CTSB, TMA7, VIM, SRSF7, OS9, TBCD, IGFBP3, NUDT5, AP3S1, SRSF5, ATP1B4, ACSBG1, INIP, ATP5PD, CALM1, RBPJ, FAU, TMEM126B, EIF1, RPL4, S100A13, EIF3E, CSNK2B, ITGB2, MT-ND4, IDH1, IER2, NXN, ADGB, RNF10, RPL3L, NDUFAF2, F8, LAMTOR5, KLF6, IFITM3, ATP5F1D, RPL34, ARPC3, LDHA, SSR1, RPS17, RPL22, ZZEF1, PARK7, EIF4G2, DTX3L, NCAPD3, SP3, CHEK2, MAX, TRIM26, PICALM, GRIPAP1, SLC39A14, FAM120C, TPI1, LRPPRC, SPTAN1, ETV5, HBEGF, PCBP2, RPL3, RBM6, HMGN2, C1QB, AEN, LRP1, CEP95, REPS1, RPL21, GABARAPL2, RPS3A, SUB1, CCN1, SSBP1, SPP1, TMX3, RPL35, FAM177A1, FOSB, F2R, MSN, DDX5, ZCCHC9, SORT1, PTPN2, ATP6V0E1, OPHN1, CCND2, RBM34, ZC3H12B, MR1, RPL23A, PRKN, HFE, SAT1, HERC2, SEMA4A, SEC31A, UACA, LGALS1, GPHRA, RPLP1, WDR1, MIGA1, RPL23, SEC61B, SEC31B, MRPL24, FOXK1, CCL2, REV3L, TRAF3IP2, LAPTM4A, GSDMA, SELENOM, NANOS1, CCN2, VWF, EMC4, FBLIM1, APOC2, MIF, MEF2A, ENTPD4, UBE2L3, PSTPIP2, SNX9, DDIT3, RPL19, ABCD4, DLC1, ANKH, CRYZL1, NUPR1, PDHX, ZNF562, CHP1, WDR5, HLA-DPA1, SKP1, RPL10A, RAD54L2, RPL29, CDC14C, NDUFB2, TM2D1, SOD1, PISD, SSR2, SNX10, EEF1A1, CMC2, GPRASP2, LTBP2, HACD3, SSPN, ATCAY, DTD2, LMAN2, ALDOA, PTGIS, ZNF644, DSP, GSTP1, KTN1, GPSM2, ARL6IP1, RPS23, GLCE, RBX1, CACNA2D4, THBS1, BTF3, KLF4, RPS11, EIF4B, CHP2, EDF1, CPZ, MT-CO2, C1orf162, ANKRD17, SERF2, POLR2J, CRIPT, EIF5A2, TLR1, TOMM20, FCER1G, SELENOH, RPL12, ARIH1, PHF6, DHRS7, COA6, MCCC1, FKBP7, CCL5, CAMK1D, COX6C, MYO10, BNIP3L, RPL18A, ZNF713, RPL18, OCIAD2, RPL31, ETFRF1, RPL10, ZNF706, ANKRD40, PPP2CA, CXCR5, FOXP1, IRF8, VCAN, SH3BGRL3, TRAPPC12, NDUFA6, PRSS23, MT-ND1, MRPS6, TXNL1, ATP6AP1, CMPK1, BAIAP2, LOX, PSMA1, BBS4, RLIG1, GRAMD2B, UGCG, ELOB, KLHL9, RPS6KA3, ZNFX1, MACF1, PSMC5, HES2, CXCR4, METTL2B, LRP10, SON, ENO1, PIM2, LY75, RPS12, TLR7, PSMB9, LNPEP, RUBCN, ALG13, ANK2, VPS39, FAM114A1, SRP9, OGFOD1, H6PD, PLEKHB1, UBB, ARL6IP5, ADIPOQ, PDP1, TMEM123, IFI30, CSE1L, BEX3, RPS18, DUSP10, NDUFB8, MT-CO1, UBA1, NOP10, NLN, TMED10, PNRC1, HLA-DPB1, RARRES2, SSB, CALM2, SLC9A4, TPR, RPL35A, IDS, FAM156A, KDELR1, CALU, MAGED1, VEGFA, MTM1, H3-3A, MRPS27, TUT7, NDUFAF3, C1orf115, SLC25A5, IL10, CANX, BACC1, NMNAT1, IFNLR1, RPS4Y1, CD14, NUP155, FOS, DDX3X, TAX1BP1, CRYGS, MYL12A, ZSWIM5, DNTTIP2, REX1BD, ITGAV, NAGK, TIMM8B, NPM1, TYW3, OSBPL2, COA3, CTSL, NIPBL, ARLN, GCN1, RHOA, AQP1, FBXL18, HECA, TNIP3, SMIM14, MT-ND5, UBE2D2, KIF1C, IGFBP7, HS2ST1, RPS13, TRAPPC2, HUWE1, TVP23B, UQCRC1, SCP2, IRF1, METTL21A, RCN1, COX15, GAPDH, UQCRH, EEF1G, NEDD8, TANK, RPL7, UBE2D3, MT-CYB, TMSB4X, EIF3C, AGBL5, ARSL, WASF2, CSF2RA, RPS9, RGS2, R3HDM2, NDUFB11, FTL, ACLY, MYL6, RPL6, CHMP4B, CYP51A1, NUCLEOLIN, ATP5F1C, ARL1, MYLK, SLC11A2, RACK1, MTMR12, ASTN2, CHCHD2, RPS20, TPT1, RPLP2, PPP2CB, ZNF70, PSAP, TIMM10B, CUTC, ACTN1, GARRE1, CFAP45, RAB11FIP1, PSMD10, TEX264, CHCHD5, GTF2A2, ATP5MK, EEF2K, PSMB4, ECHS1, RPS19, H3-3B, RHOC, GNPNAT1, LILRB1, RPL15, KLF9, OAZ1, ACTB, ANXA1, CNIH4, TMBIM6, ANKRD10, CORO2A, NXNL2, MAMDC2, ELF1, VPS29, FAM161B, CDADC1, B2M, BUB3, WASHC4, PDIA3, ATP6V1E1, PAPLN, VAMP7, CDK2AP1, RIOK3, IGFL3, SNRPG, KRT19, RNF207, SEPTIN11, RPS24, RHBDD1, CTSD, ATP5F1E, BGN, AKAP13, CCNL1, C3, ZNF302, DAD1, DBT, ENY2, PLRG1, TICAM2, OSMR, RPS6, CAT, EZR, CC2D1B, PCYT1B, N4BP2, SELENON

Column: pone.0054191.s002.xlsx-Table2-Unnamed_2
Genes (574): DTX3L, F2R, CCND2, NXN, SERF2, H6PD, SH3BGRL3, DLC1, BORCS7, TAGLN2, IDH1, CLTC, FN1, RPS9, MTRFR, GVQW3, PSMA7, OGFOD1, ENY2, GNE, SNRPG, DDX5, LRPPRC, EEF2K, ARL1, ZCCHC9, PSAP, FAM177A1, CTBP1, RPS6, TIMP1, TPR, CD63, DCAF10, KLF9, PA2G4, MYL12A, CRYZL1, ATP5F1E, SMARCC2, RPL15, UQCRC1, SIKE1, WDR1, ITGB2, SAP18, ZNF70, PTGIS, ANKRD10, MAGT1, EIF3C, OSBPL2, LDHA, EIF4G2, RPL26, HERC2, TAX1BP1, TIMM10B, WDR5, NDUFA6, NUP155, PICALM, SLC11A2, UGCG, BBS4, NLN, ARIH1, NNMT, ARSL, POGLUT3, GNS, MICOS13, IGFBP3, HDAC5, ANKRD17, DUSP1, SSB, CHMP4B, TVP23B, EMC4, INIP, LTBP2, TM2D1, HILPDA, GSTP1, ANXA1, TLR1, RPS19, UBB, ELOC, MSN, IRF8, PCBP2, LAPTM4A, SSR2, GARRE1, PAPLN, ZNF644, OAZ1, CDC14B, GRAMD2B, ARLN, CAT, TMX3, RPS13, GABARAPL2, PHF6, PAM, ZNF562, NIPBL, EDF1, ANXA5, VCAN, CAST, CACNA2D4, TUBA1B, ACLY, TYW3, EIF3H, TMEM168, PNRC1, RPL12, BTF3, RPS20, MRPL24, SALL2, SEC31A, TRPM3, ATP6V0E1, HMGN2, CSF2RA, NPIPA5, NUPR1, CHCHD5, PCDHB3, TMEM258, VWF, GREB1, COA3, RPL13A, C5orf24, HNRNPA1, ATP6V1E1, PCDH11Y, RPS4X, FAM217A, H3-3B, RPL19, RACK1, ADIPOQ, NSMCE1, RTN4, FAM114A1, LGALS1, RNF10, ANK2, RLIG1, VPS29, TACC1, RHBDD1, CCDC152, RAD54L2, SEPTIN11, MYL12B, SORT1, DNMBP, SOD1, DOCK8, KDELR1, VPS39, SCP2, EGR1, HACD3, CC2D1B, COA6, ATP5F1D, CMC2, RPL21, HFE, PPP2CA, LOX, RNF7, RFTN2, RPL18, SEC31B, NMNAT1, COX6B1, KTN1, OPHN1, CTSB, ECHS1, RBBP5, MYO10, VEGFA, EEF1A1, GSDMA, NXNL2, AEN, TBCD, GPRASP2, RPL10, MTMR12, FAU, SKP1, CANX, ATCAY, TMSB4X, SRSF5, RPS12, ALDOA, MRPS27, VIM, IL10, ACTN1, RPS23, RPS3A, RPL7, TMEM59, TLR7, CNR2, TPI1, GPBP1, COL4A4, KLF10, METTL21A, IDS, RGS2, GRIPAP1, CLDN15, FBXL18, TXNL1, RPL3L, CNPY4, UBE2D2, ACTB, RPL10A, DIABLO, ATP6AP1, NPM1, ATP1B4, SIGLEC10, BEX3, SMG1, CRIPT, SELENOM, PRKN, EIF4B, CTSL, NDUFB11, MINDY4, HECA, RBM6, CHP1, SYNCRIP, ASTN2, DOLK, NUCLEOLIN, IGFBP7, EIF1, PDP1, CORO2A, SSR1, NT5DC3, KRT19, RPL35A, RPS10, F8, BNC2, VPS4A, CALU, CUTC, CMC1, ARL6IP1, RPL34, RPL11, DNTTIP2, FHDC1, RPL23A, PGK1, SNX9, MAPKAP1, ATP5MK, WASF2, RIOK3, TRAPPC2, GCOM1, FKBP7, CNIH4, C1orf162, RPS6KA3, FLNB, GLG1, CHCHD2, RBPJ, CARD9, DCUN1D2, NANOS1, TNIP3, RARRES2, FOS, SPG7, SEMA4A, IER2, SSBP1, DAD1, MAGED1, RPL6, HES2, RPL22, CCN1, KLF6, FOSB, GCN1, PSMD10, CMPK1, SELENOH, KLHL9, ETFRF1, MACF1, NDUFC1, SMIM14, GLCE, TRAPPC12, TMED10, GNPNAT1, RPL18A, RAB11FIP1, DBT, ENO1, CTSD, DDIT3, NDUFB8, EIF5A2, ADGB, FBLIM1, SPP1, MYL6, ATP5PD, RHOC, C1QB, DCTN5, REPS1, RBBP4, MIGA1, SRP9, H2AZ1, PDHX, RPL39, PSMC2, RPLP1, CALM1, ZNF292, ATP5F1C, CHMP3, LY75, PLRG1, PGBD2, RPS27A, RHOA, VAMP7, PSMB4, LMAN2, RPS2, CCN2, EXD1, SNX10, GAPDH, ZZEF1, TBCCD1, NHP2, RPL35, UBE2L3, SAT1, C1QTNF6, RPS15, TIMM21, SIRPA, TMED7, MAX, PPP2CB, TUT7, TMEM219, TIMM8B, TRA2B, ANKRD40, TPP1, SEM1, HINT1, ZC3H12B, KLF4, FBXO27, RPL23, SSPN, C3, FAM120C, AKAP13, ENAH, HLA-DRB1, SARNP, TMEM126B, CPZ, TEX264, MR1, NDUFAF2, LAMTOR5, DSP, RPS4Y1, SP3, GPSM2, ANKH, BAIAP2, CHP2, MARCHF6, MTM1, SERBP1, CDK2AP1, HS2ST1, CRIM1, TOMM20, ZNF576, RPL9, TPT1, CRYAB, TIMM17B, OS9, TMEM123, RBX1, ITM2B, BGN, N4BP2, DEFB132, FAM161B, RBM34, IFNLR1, REX1BD, UBA1, NEDD8, RPL29, UQCRH, TMEM236, RPS27, SPTAN1, NPIPB12, ACSBG1, NOP10, ARPC3, RPLP2, DTD2, OSMR, SDHAF2, SLC9A4, RPS17, MCCC1, IFITM3, RNF214, COX7A2L, PLEKHB1, B2M, SLC5A3, REV3L, S100A13, RGS1, TMBIM6, FTL, NUDT5, COX15, EIF3E, DHRS7, RPL3, MAMDC2, AP3S1, PDIA3, HUWE1, CPVL, RUBCN, UBE2D3, MYLK, CCNL1, C1R, PSTPIP2, CYP51A1, IRF1, RPL31, PSMC5, SUB1, NMT2, RPS14, HP1BP3, ZSWIM5, METTL2B, TANK, ZNF302, SLC39A14, DUSP10, FHOD1, NDUFAF3, BNIP3L, CXCR5, CCL2, CXCR4, GTF2A2, RNF207, UACA, SEC61B, IGFL3, CCT8, HBEGF, PRSS23, CD14, AKT1, ENTPD4, OCIAD2, WASHC4, ROMO1, SLC25A5, ARL6IP5, FCER1G, RPS11, MDM4, LRP10, CHEK2, PSMA1, BUB3, MFSD6, LNPEP, MAT2B, CDADC1, CSE1L, SIK1, RPS24, TMEM87A, POLR2J, PIM2, EZR, FOXP1, KIF1C, PTPN2, ELF1, NCAPD3, ZNF706, PARK7, ELOB, ZNF713, SON, ABCD4, RCN1, VSIG1, PCYT1B, ANAPC11, ANKRD36, CAMK1D, NAGK, ZNFX1, THBS1, ARMC10, GPHRA, RPL4, COX6C, SRSF7, MEF2A, FOXK1, LILRB1, CSNK2B, TRAF3IP2, NDUFB2, PPIH, C1orf115, CALM2, MANBA, AGBL5, LRP1, R3HDM2, ITGAV, H3-3A

Column: pone.0054191.s001.xlsx-Table1-Unnamed_1
Caption: (Table 2). All non-redundant sets of ESTs expressed in PVR-ERMs are shown in the **Table S1**  The most abundantly represented genes in the PVR-ERMs cDNA library. The bold letter shows that the genes were expressed both the PVR-ERMs and Secondary ERMs.(XLSX)  Click here for additional data file
Genes (863): ANXA11, SELENOH, MRPL42, NDUFA6, IPO9, PSMD2, F3, TRAPPC2, ARPC5, ACKR3, PLSCR1, EIF4G2, RPRD2, ANOS1, RTL8C, PARK7, NECAP1, SPP1, RPL26, MARCKS, PLS3, EEA1, RUBCN, EIF3C, DNAH2, UCHL3, CEP20, LAMA4, TRAF3IP2, INPP1, ZNF534, RRP36, NEXN, FAU, RABGGTA, ACD, PSMD8, PTDSS1, TMEM43, BRK1, RPL10A, CHCHD4, SNRPD2, FTH1, ACTG1, SIX4, MANEAL, CTSB, RARRES2, THBS1, ICAM4, PTPN2, EMC7, H6PD, SH3BGRL3, SELENOM, WARS1, RHOBTB3, NDUFC1, PAM, ATMIN, LTBP1, COX6C, RPS10, CTHRC1, CMPK1, ACTR10, FTSJ1, ATP5PF, EIF5B, TAF1C, HERPUD2, BEX3, FYB1, KRT19, TGFB2, HAMP, CTSK, ZMYM6, TIMM8B, ALDOA, ZNF326, GNPTAB, GNAI2, COL5A1, EAF1, CD164, BGN, COQ5, MARCKSL1, SPARC, CNBP, DHODH, ZBTB38, RBM34, CKAP4, TPP1, SEMA5A, COX7A2L, PGRMC1, ATCAY, MT-CYB, SAR1A, GORASP2, ZNF621, CCN1, SYNJ2BP, UFD1, LITAF, PABPC1, ZNF709, RPL36AL, RASSF8, MRPS5, RPL3, IL6R, NUPR1, RUBCNL, AKAP9, HSPA13, HLA-DPA1, ATP13A3, DUSP1, GABARAPL2, TASP1, CENPI, RPS25, EEF1A1, HCCS, SERINC1, DKK1, AOPEP, C1QTNF6, RPL18A, RALB, COL12A1, NUDT6, RGS1, SELENOW, GABARAPL1, CNR2, PRKCSH, MINDY1, EXOSC7, USP54, UBE2D3, CAPNS1, FAM184B, AK1, MOB4, DYNLL1, CTSH, TMED10, FN1, EIF3D, CUL4B, ZMYND8, DPY30, LARP4B, IGFBP7, CHMP7, YES1, SUMF2, DDR2, RPL21, DPH3, METTL2B, RNF149, RAB27A, CRYZ, ANGEL2, SLC38A2, S100A6, SEMA3C, TLN1, CD9, S100A10, CXXC5, BCKDHB, CPNE3, ABRAXAS1, PKM, RPL35, BTG3, MAPRE1, ZMAT3, ODF2L, PRPF18, SIGLEC10, PON2, NPL, KRT7, COL8A1, ANXA5, ZBED3, IMPDH2, ANXA7, ARVCF, MLXIP, UACA, RNF181, SRP14, GLRX2, CRIM1, SMIM14, MRPL24, JUN, ESYT2, AEBP1, POLD4, FBLIM1, PER2, SNU13, HSD17B10, HERPUD1, CUL5, ZFYVE21, HNRNPK, XCL1, CHCHD5, YWHAB, UBE2L3, WAC, FOXK1, YWHAZ, MTMR12, CAST, PPIB, NBPF20, TPM4, DDX3X, H3-3B, ERP29, PSMD13, MRPS33, ZBTB22, DFFA, RNASE6, DSTN, STX6, DCTD, OAZ1, MFAP2, LOXL2, TIMP3, TOMM34, PEBP1, DMD, SACS, RBMS1, HNRNPH3, LGALS1, GALNT1, ATXN2, RPS12, GP6, YBEY, ITGBL1, CCL22, NDUFA12, TSPAN3, TMEM242, TINF2, NDUFS4, EFCAB7, ZNF281, TSPAN5, HNRNPA1, ESD, ZSCAN18, PPP3CA, DCUN1D5, CCND2, SPCS2, ARLN, CFAP36, NUDT5, OXTR, EXOSC8, CAPZB, MAPKAP1, BOLA2, RPL34, NDUFA13, CHCHD1, RAB5A, FTL, NFKBIL1, ATP6V1D, PLAUR, TIPIN, PDCD5, COA6, C18orf32, LPGAT1, TPM2, AP2M1, TSPYL1, OCIAD2, HNRNPM, TOMM22, AGBL5, CNTN3, POLR2J, SEMA3B, S100A13, EIF1AX, SEC62, TMSB10, LUM, SDHAF3, ELOC, LARP7, MT-ND2, ODC1, MT2A, GNE, ALKBH3, ARL6IP1, NFE2L2, MAP4K3, NOP10, ZNF317, KDELR1, GIGYF2, B2M, GARRE1, RPL6, SHISA4, CCL2, VPS29, UBB, ANXA2, ATP5F1A, IFNGR1, SERPINE1, MRPL14, LRP1, MKKS, MRPL58, ZC3H13, ETFRF1, HLA-E, NDUFA1, VMP1, COL3A1, H2BC12, ALG13, UBE2G2, PTS, RACK1, SLC2A1, SPTSSA, RTN4, CCNL2, VSIG1, COXFA4, ARMC8, ILK, CCDC88A, PHF6, SCFD1, VPS4A, GCLM, SF3B5, PTMA, TOMM20, THY1, COL1A1, RPL32, ENO1, ARL6IP5, POLDIP2, MTF2, RPS3A, DCAF16, CDC42EP1, TWSG1, CLEC7A, ERH, PPA1, CORO2A, RSU1, HAUS3, SCML1, PLOD1, ZC3H15, RPP21, VDAC2, MXRA5, COMMD7, EIF4A2, DSP, CALM2, RBBP5, GTF3C6, POLH, ACTB, NMT2, NXN, DCN, EFEMP1, PDE4DIP, LYRM7, YARS2, TXNDC5, PSMA1, NPC2, RPS27, GAPDH, ZNF101, YTHDC1, NUP58, SH3YL1, FSAF1, ARFIP2, SLC30A9, CD58, ACP1, BET1, MT-CO1, IL2RA, FDPS, GMPR2, PICALM, LDHA, RTRAF, TPMT, LXN, HTRA1, CST6, MFAP4, SLC35F2, CAMK1D, PHPT1, PRDX4, SNRPG, IL13RA1, H2AZ1, POSTN, RNF41, DDX59, ASNS, ATP5PD, ENTPD4, TM9SF2, EIF5, PNKD, SS18, ATP5F1E, TMSB4X, MSC, CXXC1, CFAP107, ZNF14, DCPH1, PGAM1, RPLP2, TF, VCAN, PTP4A1, EDIL3, CHST3, CDC42BPA, FRA10AC1, MRPS18A, LMF1, METTL21A, SAT1, KDELR2, PGRMC2, CEP95, ATP5MC1, CD59, COX10, RPS2, MYL12A, CDC14C, POGLUT3, HLA-B, TREM1, ATP5MC3, IPO5, SERF2, TAGLN, RASEF, TESPA1, TMX1, ZC3H12B, ELOB, INSIG1, RPS18, RPL29, FCER1G, ATP2A2, CREB5, UFM1, ALDH18A1, IDS, PEX2, TOMM7, RNF121, CAV1, ZC3HAV1L, HNRNPAB, PARP8, PTAFR, DIAPH2, BUD23, RASGEF1A, ANAPC15, NEMF, NDUFV2, SOX4, AFDN, FKBP3, F2R, PTK7, TMEM109, VKORC1L1, MTPN, MTDH, CMSS1, IARS1, CHEK2, CNOT8, CDC26, RPS6, SMARCC1, RPS11, ELF1, NPTN, JCAD, DSE, GNS, CORO1C, TXN, NDUFB3, PLOD2, MAX, NPM1, RGS2, NDUFB8, RPS14, BLZF1, ARL3, RPS20, C6orf136, ATP5MK, RPS8, IGFBP2, CDKN2B, SDHD, NDUFA3, FAM8A1, UGP2, RPN2, CD81, CDH2, SRSF2, YWHAH, STRIP2, RDX, TGFBI, ENAH, MT-ND4, EIF1, DCAF10, CD63, SON, ASTN2, TIMP1, ZNF627, BOD1, SLC2A3, TUBA1A, CWF19L1, USP47, FHOD1, MSRB3, CHD1, GAREM2, IFITM3, TFDP1, HSP90B1, ARPC3, UBE2I, RBM6, TMCO1, CCNY, ITPA, CC2D1B, SLC25A53, SCAMP4, LAMTOR5, GNAS, GCC2, EPS8, SERPING1, S100A11, CHMP2B, SYNJ2, SYNGR1, ACLY, NDUFB2, SCYL1, TRIP12, RPS5, VIM, TMEM87B, COX4I1, CLIC4, HINT1, CHCHD2, ITGB1, CALM1, COL8A2, BTF3, GOSR1, ROCK1, GNG5, SLC25A32, TIMP2, INSL4, OS9, TWF1, BUD31, CBS, DENND6A, PPP6R3, DBI, NDUFB11, NNMT, CADM3, TXNL1, CRIPT, SHOX, BEND2, NUB1, ITGAM, OGA, PTBP3, BMPR2, ARHGEF3, FLNB, RIF1, TPT1, BSG, NPEPPS, C11orf58, CRMP1, ACTA2, MXRA7, PALLD, KRR1, INIP, C5orf24, UNK, SERPINB9, CTSS, CFL1, MGAT2, DDIT3, WDR54, CDK2AP1, SMIM19, GOLGA4, CAMLG, VDAC1, IGFBP3, CACUL1, HSPA5, TFG, KANSL1, HDLBP, ACTR2, RANGAP1, RCN1, COL1A2, CRIP2, IFNLR1, HP1BP3, IFI44, SUCLG1, TPM3, ID3, MYH9, NEDD8, MYL6, TMEM181, MCFD2, SOX13, FEM1C, DCTN1, RANBP1, TMED2, ATRAID, DTX3L, ITM2B, CDHR4, HAPLN1, PNMA2, COL4A4, PCNA, SSB, PNN, NRP1, MMS19, CXCR4, MT-ATP6, UBE3B, HUWE1, MIEN1, CDK5RAP3, FGF14, CSNK1A1, SARM1, MT-CO3, TSC22D3, CHRNB1, LAPTM4A, LGALS3, MRPS21, KMT2E, RPS23, HM13, EXOC5, HSPA8, MIGA1, ITGA11, KCTD6, SART3, EMC4, ATOX1, GLUD1, ABCA4, CNN3, MED12, RPS16, DCTN2, HBS1L, APLP2, RGSL1, RHOC, UQCR10, MT-CO2, RPL13A, EWSR1, LIPG, COX7C, MIS12, MBTPS2, RPL11, RPL23, CCN2, TTC39B, BCL2L13, STAT3, RPL24, HSP90AA1, DCAF6, CALU, LRRFIP1, PALM2AKAP2, CRYAB, DYNLT1, CAPG, FZD6, ASCC1, RPLP0, PXK, GOLM2, SKP1, MIA, TMEM131, SLC39A9, BOLA3, R3HDM2, TATDN2, CLU, CTSL, TPI1, REEP5, PLAT, UMPS, PXDN, PSAP, TMEM123, SEC31A, CFH, RPL15, PSMB5, CCDC51, ZNF331, SULF1, ACOT9, CMBL, MIF, ZNF207, COL5A2, ACOT11, RPL10, PTX3, UQCR11, REX1BD, SH3BP4, ACVR2B, GNG7, RETREG3, TMEM106B, ZNF136, ATP5F1B, COMMD6, GGA2, PWP1, CAP1, RPLP1, ANXA1, CD320, EXD1, ABLIM1, SLC4A5, OGFOD1, RHOA, C19orf53, ANKRA2, OSMR, EEF1G, RPL7, PSMA6, TUBB, SERPINB6, NUCLEOLIN, SRP9, PAPPA, PSMA5, SKAP2, TFPI2, BMI1, RNF7, EIF2S1, TINAGL1, CLOCK, PCNP, H3-3A, SENP7, ATG16L2, CD1D, NHP2, CCDC90B, WDR83OS, YME1L1, DAD1, HAX1, RPS27A, RPS13, SUSD6, SEC61B, COX7B, CLDND1, KIN, ITGAV, FRMD4A
